Paper: PMC9437813
Gene lists read by software from the paper's tables and supplementary files (Rummagene). Names were converted to human gene symbols, whatever the organism studied; row order is not kept.

Column: mmc1.docx-0-OPC-subtype
Genes (32): ALCAM, APOD, BCAN, BCAS1, CNP, CNTN1, DBI, EPB41L2, FABP5, FIBIN, FXYD6, GPR17, GPR37L1, LHFPL3, NEU4, NLGN3, OLIG1, P2RX7, PACC1, PCDHGC3, PGRMC1, PLAAT1, PLP1, PMP2, PSAT1, RNF13, SCD5, SERINC5, SIRT2, THY1, TNR, VCAN

Column: mmc1.docx-0-NPC-subtype
Genes (32): ATP1B1, BLCAP, CD200, CD24, CEP170, CRABP1, DBN1, DDAH2, DPYSL3, ELAVL4, ENO2, FNBP1L, GNG3, KIF5C, LBH, MAP1B, MLLT11, NFIX, NREP, NSG1, PAK3, PKIA, RBFOX2, RND3, SEPTIN3, SNAP25, SOX4, STMN2, TAGLN3, TCF4, TUBB3, UCHL1

Column: mmc1.docx-0-AC-sbutype
Genes (25): ATP1A2, ATP1B2, CST3, DBI, EDNRB, F3, FABP7, GPM6B, HEPN1, HEY1, HOPX, MT3, PCDHGC3, PLTP, PMP22, PON2, PTPRZ1, S100A16, S100B, SLC1A3, SPARC, SPARCL1, TMT1B, TSPAN7, TTYH1

Column: mmc1.docx-1-TFs
Genes (5): CEBPB, EPAS1, FOSL2, SOX11, SOX4

Column: mmc1.docx-1-Targets
Genes (97): ABCA1, ADM, AGAP2, AK4, AKAP12, ALDOA, ANGPTL4, ANXA1, ANXA2, APLN, ARL4C, ATP1B1, B4GALNT1, BASP1, BHLHE40, CA12, CA9, CAV1, CAVIN1, CD44, CEBPB, CEBPG, CELF4, CRMP1, CTNNB1, CXCL14, DBN1, DCX, DDIT3, DLL3, DPYSL3, EGLN3, EHD2, ELAVL4, EMP3, ENO2, EPAS1, EPB41L5, ERRFI1, FERMT1, FHL2, FOSL2, GADD45B, GAS6, GPX7, GRIA2, HES6, IER5L, JPT1, LDHA, LGALS3, LOX, LOXL2, MARCKSL1, MBNL2, MLLT11, NDRG1, NFIB, NNAT, NRN1, NXPH4, OSMR, P4HA1, PAM, PDPN, PFKP, PGK1, PLOD2, PMP2, PMP22, PTPRS, RASSF8, RBP1, RGS6, S100A10, S100A11, SERPINE1, SLC16A3, SLC2A1, SLC2A3, SLC39A14, SMOC1, SOX11, SOX4, SPATS2L, STC2, STMN1, STMN2, SYNPO, SYTL2, TNFRSF12A, TNFRSF1A, TRIB3, UPP1, VEGFA, XBP1, ZNF395
